Paper: PMC7053996
Source: Rummagene, which extracts columns of genes from supplementary tables. Genes are given as human symbols even where the study used another organism, and not in the table's order.

Column: elife-52420-supp3.xlsx-VD-V1-L23_apical_dendrites-Unnamed_3; elife-52420-supp3.xlsx-VD-V1-L23_basal_dendrites-Unnamed_3
Caption: Source data of spine sGluA1
Genes (19): FAU, HTR1E, PSMD1, RPS13, RPS15, RPS16, RPS17, RPS18, RPS19, RPS20, RPS21, RPS23, RPS24, RPS25, RPS26, RPS27, RPS28, RPS29, RPS5

Column: elife-52420-supp3.xlsx-VD-V1-L23_apical_dendr-GRIP1KO-Unnamed_3
Caption: Source data of spine sGluA1
Genes (16): PSMD1, RPS13, RPS15, RPS16, RPS17, RPS18, RPS19, RPS20, RPS21, RPS23, RPS24, RPS25, RPS26, RPS27, RPS28, RPS5
